Paper: PMC9095660
Gene lists read by software from the paper's tables and supplementary files (Rummagene). Names were converted to human gene symbols, whatever the organism studied; row order is not kept.

Column: 41598_2022_11932_MOESM1_ESM.xlsx-Supplementary_Table_-_Data-Gene
Caption: Supplementary Information
Genes (207): RANBP2, KMT2A, RYR1, CHAMP1, LHX4, SHANK2, ZSWIM6, COL5A1, SEC23B, PTDSS1, TRIO, SETD2, EP300, ZBTB20, MEF2C, NFKB1, NTRK2, SAMD9, KAT6A, CACNA1S, HNRNPU, SYNE2, SCN3A, MBD5, NOTCH1, CHD4, ATAD3A, ADCY5, DSTYK, KIT, SCN1B, CUX1, EPHA2, DNMT3A, GNAS, SCN4A, ELANE, CAMTA1, KCNQ2, KIF1A, TRPV4, TSC2, TOR1A, DYRK1A, ADRA2B, ATP6V1B2, KCNT1, LZTR1, RAB11B, TGFB3, TSC1, TBK1, FLNB, CASQ1, SETBP1, KCND3, ANKRD11, TTN, STAG1, CREBBP, COL6A3, COL6A1, RELN, NACC1, MAGEL2, GRIN2B, FBN1, AUTS2, CACNA1H, PDE11A, TCF20, CPA6, TMEM240, CACNA1G, ASXL1, TNFAIP3, NSD1, MED13L, IRF2BPL, IGF2, ASH1L, SOX10, DVL3, CASP10, SCN8A, KDM6B, SHOC2, PPM1D, SHANK3, SPTAN1, KCNMA1, ZFYVE27, NLRP12, GRIN2A, KBTBD13, CACNA1D, SIX3, SMARCA4, RTEL1, EHMT1, KMT2E, CHD2, PIEZO1, POLG2, NLRC4, CACNA1E, KMT2C, PIK3R2, KCNH1, POLR1A, SIN3A, PKD1, CDK13, KCNT2, ZEB2, DNASE1, CIC, ATP1A2, EBF3, PDYN, RPL5, CASR, PTCH1, CRELD1, PACS2, AP2M1, DCC, KANSL1, GMNN, KRAS, PACS1, MYH2, SLC25A24, CUX2, SCN1A, BRPF1, STAT3, PIK3CA, SCN2A, CHD3, NF1, TCF4, CLCN2, DYNC1H1, DTNA, MYH3, SALL4, COL4A1, DIAPH1, DPP6, NRXN1, KMT5B, FLNC, SON, NIPBL, KMT2D, SCNN1A, CD96, TERT, CHD8, CCNK, GABRA1, TBX1, ARID1B, FOXP2, CHD1, MPL, COL4A2, JAG1, DEPDC5, MAF, SMARCA2, CACNA1A, GLI2, DNA2, SLC6A5, PRRT2, SRCAP, CPOX, STIM1, CUL3, KCNB1, CYCS, SERPINI1, CARD14, SLC52A1, RAI1, FOXL2, RAD21, KCNC3, DEAF1, TNFRSF1A, PLCG2, EYA1, SCN11A, PRDM16, SCN9A, CLTC, INSR, BPTF, SMARCB1, DVL1, GATAD2B, POGZ, KIF21A, CHRNA1, KCNH2
